Paper: PMC9907111
Source: Rummagene, which extracts columns of genes from supplementary tables. Genes are given as human symbols even where the study used another organism, and not in the table's order.

Column: pnas.2214911119.sd01.xlsx-Fig_S13A-B-Gene_Symbol
Caption: Dataset S01 (XLSX)  Click here for additional data file
Genes (19): ACTB, AHSG, ALDOA, ANXA1, APOM, ASGR1, ASGR2, E2F5, ELAVL1, HMGCS1, KNG1, MT1G, ORM1, PGAM1, S100A9, TGFB2, TGFBR2, TXNIP, VIM
